Paper: PMC12863962
Gene lists read by software from the paper's tables and supplementary files (Rummagene). Names were converted to human gene symbols, whatever the organism studied; row order is not kept.

Column: skaf455.nxml-Table_4-Gene_ID
Genes (19): ANAPC15, ARHGEF40, DAAM1, DTNB, FAM221A, H2BC21, PAQR5, PPP4R3C, PTPRU, RIC3, RPL10, SHANK2, SHCBP1L, SLITRK1, SYT1, TDRD10, TMEM35B, TMEM59L, TRPM3
